Source: Rummagene, which extracts columns of genes from supplementary tables. Genes are given as human symbols even where the study used another organism, and not in the table's order.

Genes (23): SELPLG, SERPINB2, SAMD11, KEL, RSAD2, TMEM59L, SELENOM, GAP43, FBP1, IL1A, FCMR, CFAP45, TBX3, ENPP2, PGF, SLA, CRLF1, KCNMA1, TIFAB, CXCL6, IL1B, SLC1A7, CCL8
Column: animals-13-03714.nxml--Gene_ID
Caption: and compared the impact of treatment with CA versus LCA on individual macrophage-expressed genes (**Table 1**)  Summary of results comparing top 10 genes differentially regulated through exposure of canine macrophages to cholic acid (CA) compared to lithocholic acid (LCA) prior to LPS stimulation (lipolysacharide) based on gene-specific analysis. Red indicates pathways upregulated by CA compared to LCA, and blue indicates pathways downregulated by CA compared to LCACCL8RSAD2GAP43IL1BIL1AENSCAFG00000016245CXCL6TBX3SERPINB2TIFABSELENOMENPP2FBP1PGFSLAFCMRCFAP45CRLF1SLC1A7KELSAMD11KCNMA1TMEM59LSELPLG

Paper: PMC10705343
